Paper: PMC4015504
Source: Rummagene, which extracts columns of genes from supplementary tables. Genes are given as human symbols even where the study used another organism, and not in the table's order.

Column: 2046-2530-2-16.nxml--Protein_name
Caption: identified: the IFT-A complex is a 550-kDa tetramer containing at least five subunits of **1**  Role of various IFT proteins and motorsKinesin IIKIN2AKIN2BKAPIFT dyneinDHC1b/DHC2.2DHC2.1D1bLICFAP133LC8IFT-AIFT144IFT140IFT139IFT122IFT121IFT43IFT-BIFT172IFT88IFT81IFT80IFT74IFT70/PIFTB2IFT57IFT54IFT52IFT46IFT27IFT22/RABL5IFT20PIFTA1/FAP22/DYF3PIFTC3/DYF13
Genes (19): DYNC2I2 DYNLL1 IFT122 IFT140 IFT172 IFT20 IFT27 IFT43 IFT46 IFT52 IFT54 IFT57 IFT74 IFT80 IFT81 IFT88 TTC21B WDR19 WDR35
